Paper: PMC13779910
Source: Rummagene, which extracts columns of genes from supplementary tables. Genes are given as human symbols even where the study used another organism, and not in the table's order.

Column: 12859_2026_6616_MOESM1_ESM.docx-0-TFs; 12859_2026_6616_MOESM1_ESM.docx-7-TFs; 12859_2026_6616_MOESM1_ESM.docx-8-TFs; 12859_2026_6616_MOESM1_ESM.docx-9-TFs; 12859_2026_6616_MOESM1_ESM.docx-10-TFs; and 2 more
Genes (20): CEBPB, CTCF, ELF1, EZH2, FOS, FOXA1, GATA2, GATA3, HDAC9, JUN, JUND, MAX, MYC, SP1, SP2, SRF, STAT3, TAF1, TEAD4, YY1
